Paper: PMC7854084
Gene lists read by software from the paper's tables and supplementary files (Rummagene). Names were converted to human gene symbols, whatever the organism studied; row order is not kept.

Column: main.nxml--Gene_symbol
Caption: NANOG and SUCNR1 can be targeted by 177 TFs (ex; RUNX1) are listed in **Table 8**  Target gene - TF interaction tableRPLP0IGFBP7LMNACD82SERPINF1ARHGAP39FIS1CES1MLF1SLC2A1POREIF4HNTN1ID1PLTPQARSC5ORF49APBB1TOMM7NDUFA13CDC34CCDC151VWA7CBX7KRT17FBXW9C12ORF57SOCS3ENKD1RPS10SELENBP1RPL35SNRPBCYB5R1DLEC1MAZJUNRPL21GPR162BAIAP3NDUFS6PRDX2UBXN6CCDC37VARSPLXNB2ATP5EVPS51CSRNP1ITGB5CRIP1POLR2LITGA3KRT15CKBNDUFV1AK1LARP6PSMA7RPLP1GLB1L2TRAF7TTC29ACO2NDUFAB1ERBB2TMA7TSPAN15BICD2ARL3PPP4CCCDC33DGCR6RPS3TXNL4ARPS19CITED2FAM129BNR2F6SLC25A6COL21A1RPS14RPL29SLC25A25ROPN1LTFF3FAM174APTPRFSSBP4TRIM28B9D1ALKBH7BLOC1S1MAPK8IP1ALDH3A1C10ORF32ATPIF1AAMPALDH3B1ANAPC11C11ORF31WDR13ZNF703TSPOUQCRQUNC93B1UQCR11ST6GALNAC6UBAC1JTBRPS9SYTL1VIMPYIF1BGADD45GIP1IER3RPS7S100A6EDF1ROMO1COX4I1CXXC5CYC1FOSFOSBFAUGRHPRPRDX5SPINT2HSPA2MBCOX6A1ELF3JUNDRHBDD2PPP1R16ASLPIRPS16RRADCOQ4SLC2A4RGSTUB1RPL3RPL36AHSPA1AMAPK15S100A13HAGHRPS12TXNDC17NAA38TSTHSPA1BPOLR2JGLTSCR2DHX30FDXRPTTG1IPIFT27KRT10RPL10ATACSTD2TRAF4BCAMDENND6BTUFMCYB561RPL26TUBB2AITPAMRPL14RPL18ARPS5RUVBL2SIVA1CMTM4GTF3C5KLF4PYCR2COX5AECSITTPPP3ATP6V0BCBR1COA3CROCCRPS29TUBB4BUBTD1
Genes (966): A2M, AAMP, ABCA9, ABCC9, ACE2, ACO2, ACOD1, ACSL4, ACTR1B, ADAM32, ADAMDEC1, ADAP2, ADGRE1, ADGRE2, ADIRF, AFG2A, AGPAT2, AGR2, AHNAK2, AIF1, AIM2, AK1, ALDH3A1, ALDH3B1, ALKBH7, ALOX5AP, ANAPC11, ANKRD22, ANKRD44, ANKRD65, AOAH, APBB1, APBB1IP, APOA2, APOBEC3A, APOBEC3F, APOL1, APOL2, APOL3, APOL4, APOL6, AQP5, AQP9, ARF5, ARHGAP25, ARHGAP39, ARHGEF17, ARHGEF3, ARL10, ARL3, ARL6IP4, ARPC1A, ASAH2B, ASAP1, ASB3, ASL, ATAD3A, ATF7, ATG4B, ATP10B, ATP2C2, ATP5F1E, ATP5IF1, ATP5ME, ATP6V0B, ATP6V1B2, B4GALNT2, B9D1, BAD, BAIAP3, BATF2, BCAM, BCAT1, BCL2L14, BCL2L15, BEGAIN, BEST1, BICD2, BIRC3, BLOC1S1, BLTP3A, BORCS7, BRCA2, BRIP1, BSG, BTN3A1, BTN3A3, C11orf97, C12orf57, C12orf75, C1QB, C1QC, C22orf15, C3AR1, C4BPB, C6orf118, CALML4, CAPS, CARD16, CARD6, CASP1, CASP10, CASP5, CBL, CBR1, CBX7, CCDC13, CCDC169, CCDC17, CCDC33, CCDC39, CCDC74A, CCDC74B, CCDC78, CCDC89, CCL2, CCL4, CCL5, CCL8, CCN1, CCN5, CCND2, CCR1, CCR5, CD151, CD163, CD180, CD209, CD226, CD274, CD300E, CD53, CD59, CD68, CD69, CD80, CD81, CD82, CD84, CD86, CD9, CD96, CDC34, CDH6, CDH8, CDHR4, CDKL5, CEACAM1, CELSR1, CES1, CFAP100, CFAP144, CFAP157, CFAP184, CFAP210, CFAP53, CFAP65, CFAP73, CFAP90, CFAP95, CFAP97D1, CHCHD2, CIB1, CIBAR2, CIMIP1, CIMIP2A, CIMIP2B, CIRBP, CITED2, CKB, CLDN3, CLDN4, CLDN7, CLEC12A, CLEC2B, CLEC2D, CLEC4E, CLEC5A, CLEC7A, CLIC2, CLIC4, CLSTN1, CLU, CMKLR1, CMPK2, CMTM4, CMYA5, COA3, COL21A1, COMMD6, COMT, COPE, COPS9, COQ4, COQ8B, COX4I1, COX5A, COX5B, COX6A1, COX7B, COXFA4, CPA4, CRACR2B, CREB5, CRELD2, CRIP1, CRIP2, CROCC, CSGALNACT2, CSRNP1, CSTB, CTNNB1, CTSD, CTSH, CX3CR1, CXCL10, CXCL11, CXCL13, CXCL9, CXCR2, CXXC5, CYB561, CYB5R1, CYBB, CYC1, CYP27A1, CYP46A1, CYP4B1, CYSLTR1, CYSLTR2, CYTIP, DAB2, DAG1, DDHD1, DDOST, DDR1, DDX60, DDX60L, DEGS2, DENND6B, DGCR6, DGCR6L, DGKA, DHCR24, DHX30, DLEC1, DMAC1, DNAAF6, DNAAF8, DNAI2, DNAJB2, DNALI1, DNPH1, DOCK10, DOCK11, DOCK2, DOCK8, DOK3, DPCD, DPY30, DPYD, DRC12, DTX3L, DUS1L, DUSP1, DUX4, DVL1, DYNC2I2, DYNLRB2, DYNLT2B, DYNLT4, ECI1, ECRG4, ECSIT, EDF1, EEF1D, EEF1G, EEF2, EFNA1, EIF2AK2, EIF3CL, EIF4H, ELF1, ELF3, ELMO1, ELMO3, ELOB, ENKD1, ENPP5, ENTPD1, EPB41L2, EPB41L3, EPCAM, EPHA2, EPHX1, EPPK1, EPS8L2, EPSTI1, ERBB2, ERP29, ETV5, EVI2A, EVI2B, F13A1, FAM111B, FAM120C, FAM174A, FAM180B, FAM229B, FAM241A, FAM3B, FAU, FBXW5, FBXW9, FCAR, FCER1G, FCGBP, FCGR2A, FCGR3A, FCGR3B, FCHSD2, FDXR, FGF13, FGL2, FIS1, FKBP5, FKBP8, FLI1, FLRT2, FLT1, FMNL3, FNIP2, FOS, FOSB, FOXL2NB, FPR2, FPR3, FRMD3, FSIP2, FYB1, GAB3, GABRE, GADD45B, GADD45GIP1, GADL1, GALR1, GAPT, GAS2L2, GBP1, GBP2, GBP4, GBP5, GCHFR, GDF15, GIMAP2, GIMAP4, GIMAP6, GIMAP7, GIMAP8, GIPC1, GJB3, GLB1L2, GNA11, GNB2, GNB4, GPR162, GPR65, GPR82, GPRIN3, GPX1, GPX4, GREB1, GRHPR, GRIA4, GSTA2, GSTP1, GTF3C5, GTPBP6, GUK1, GZMB, H2AJ, H4C8, HAGH, HAVCR2, HELB, HERC5, HERC6, HHLA1, HLA-DMA, HLX, HMGA2, HOATZ, HOXB13, HSD17B2, HSPA1A, HSPA1B, HSPA2, HSPBP1, HTN1, HTN3, ID1, IDO1, IER3, IFI16, IFI44, IFI44L, IFI6, IFIT1, IFIT2, IFIT3, IFIT5, IFITM1, IFITM3, IFT140, IFT27, IFT43, IGF1, IGFBP2, IGFBP5, IGFBP7, IGSF6, IKZF1, IKZF3, IL10RA, IL18RAP, IL2RA, IL2RG, IL7R, IMPA2, INHBA, IRF4, IRF8, ISG15, ITGA1, ITGA3, ITGB4, ITGB5, ITK, ITPA, JAK2, JTB, JUN, JUNB, JUND, KCNJ6, KEAP1, KLF15, KLF4, KLRD1, KMO, KNDC1, KPNA5, KRT10, KRT15, KRT17, KRT19, KRT5, KRT8, KYNU, L2HGDH, LAIR1, LAMB2, LAMC2, LAMP3, LAMTOR4, LAP3, LARP6, LASP1NB, LCP2, LEO1, LGALS3, LGALS9, LGMN, LHFPL2, LILRA5, LILRB1, LILRB2, LILRB4, LMNA, LMNB1, LPAR6, LRCH4, LRG1, LRP5, LRRC10B, LRRC23, LRRC43, LRRC45, LRRC46, LRRC71, LRRK1, LRWD1, LST1, MAGED2, MAN2B1, MAP9, MAPK15, MAPK8IP1, MARCHF1, MAS1, MAZ, MB, MC2R, MCF2L2, MCM8, ME2, MEFV, METRN, MGAT4A, MGAT4C, MICA, MICB, MID1IP1, MIF, MILR1, MKI67, MKNK2, MLF1, MLKL, MMP13, MMP24OS, MMS22L, MNDA, MORC4, MORN5, MPEG1, MPP1, MRPL14, MS4A2, MS4A4A, MS4A6A, MS4A7, MSR1, MTAP, MTO1, MUC13, MUC19, MUC3A, MX1, MX2, MYL6, N4BP1, NAA38, NAIP, NAV3, NCKAP1L, NCOR2, NDUFA13, NDUFA2, NDUFAB1, NDUFAF3, NDUFB10, NDUFB2, NDUFB7, NDUFC1, NDUFS6, NDUFV1, NEDD4, NEGR1, NEXN, NHP2, NHSL2, NIBAN2, NME2, NMI, NOP53, NOPCHAP1, NPEPL1, NPL, NR2F6, NRSN1, NSMAF, NSUN3, NT5C3A, NTN1, NUB1, NXNL2, OAS1, OAS2, OAS3, OASL, OAZ1, ODAD3, OLR1, OPRM1, OSR1, P2RX7, P2RY6, P4HB, P4HTM, PAG1, PARP12, PARP14, PARP15, PARP9, PATL1, PBX1, PCSK1N, PCSK5, PCYT2, PDCD1LG2, PDE3B, PDE4B, PDLIM4, PECAM1, PGLS, PHACTR4, PHB2, PIERCE1, PIGQ, PIK3AP1, PIK3CG, PIN1, PKIG, PKNOX2, PLA2G7, PLCXD3, PLEK, PLEKHG2, PLIN2, PLSCR1, PLTP, PLXNB1, PLXNB2, PLXNC1, PML, PNPT1, POFUT3, POLR2I, POLR2J, POLR2L, POR, POTEC, POU2F1, POU2F3, PPEF2, PPM1K, PPOX, PPP1R16A, PPP4C, PRDX2, PRDX5, PRKCB, PRLR, PROS1, PROSER1, PROX1, PRR29, PRRG3, PRRT3, PSMA7, PSMG3, PSTPIP2, PTK7, PTOV1, PTPN22, PTPRC, PTPRE, PTPRF, PTPRN2, PTPRO, PTPRU, PTRHD1, PTTG1IP, PYCR2, QARS1, RAB8B, RAD51D, RAP2C, RASGRP3, RASSF2, RASSF4, RBMS2, REL, RESF1, REXO2, RGL2, RGS1, RGS18, RHBDD2, RHOB, RHPN1, RIGI, RIPK4, RNASE6, RNF213, ROMO1, ROPN1L, RPAP2, RPH3A, RPL10A, RPL13, RPL13A, RPL15, RPL18, RPL18A, RPL19, RPL21, RPL26, RPL27, RPL27A, RPL29, RPL3, RPL31, RPL32, RPL34, RPL35, RPL36, RPL36A, RPL37, RPL39, RPL3L, RPL4, RPL6, RPL7, RPL7A, RPL8, RPL9, RPLP0, RPLP1, RPLP2, RPS10, RPS12, RPS13, RPS14, RPS15, RPS15A, RPS16, RPS17, RPS18, RPS19, RPS2, RPS21, RPS27, RPS28, RPS29, RPS3, RPS3A, RPS5, RPS7, RPS8, RPS9, RRAD, RSAD2, RSPH1, RSPH9, RTP4, RUVBL2, S100A13, S100A2, S100A6, SACK1A, SAMD12, SAMD3, SAMD9, SAMD9L, SAMSN1, SAXO4, SBK1, SCGB1A1, SCGB3A2, SDC1, SDS, SEC14L3, SEC61B, SELENBP1, SELENOH, SELENOS, SELL, SEMA6D, SEPTIN4, SEPTIN5, SERPINB9, SERPINF1, SERPING1, SERTAD1, SFMBT2, SGSM3, SH2B3, SHANK1, SHISA9, SIGLEC1, SIGLEC10, SIGLEC14, SIM1, SIRPB1, SIVA1, SKAP2, SLA, SLAMF7, SLAMF8, SLC20A2, SLC25A25, SLC25A28, SLC25A29, SLC25A6, SLC27A2, SLC2A1, SLC2A3, SLC2A4RG, SLC30A3, SLC36A1, SLC44A4, SLC7A7, SLC8A1, SLCO2B1, SLF2, SLFN12L, SLFN5, SLPI, SMCHD1, SMDT1, SMIM22, SNRPB, SNRPD2, SNX10, SNX20, SOCS3, SP100, SP110, SP140, SPAG7, SPATA20, SPEF1, SPINT2, SPMIP6, SPN, SPPL2B, SRGAP1, SRGN, SRRM4, SSBP4, SSNA1, SSR4, ST14, ST6GALNAC2, ST6GALNAC6, STARD8, STAT1, STAT2, STAT4, STEAP3, STOML2, STOML3, STUB1, STX17, SUCNR1, SULT1B1, SURF1, SYNPO2L, SYT2, SYTL1, TAC4, TACSTD2, TADA3, TAGAP, TAGLN2, TALDO1, TASL, TBC1D8B, TBCA, TCAF2, TCF21, TEF, TF, TFEC, TFF3, TGFBI, TIAM2, TIMM13, TKT, TLR1, TLR2, TLR3, TLR4, TLR7, TMA7, TMCC3, TMED9, TMEM190, TMEM205, TMEM219, TMEM45A, TMEM9, TNFAIP6, TNFSF10, TNFSF13B, TNFSF14, TNIP3, TOMM7, TPH2, TPPP3, TRAF4, TRAF7, TRANK1, TRAPPC2L, TRAPPC3L, TRIM21, TRIM22, TRIM28, TRIM3, TRIM34, TRIM38, TRIM5, TRIM69, TRIM8, TRPT1, TSPAN15, TSPAN7, TSPO, TST, TSTD1, TTC29, TUBB2A, TUBB4B, TUBGCP2, TUFM, TXNDC17, TXNDC5, TXNL4A, UBAC1, UBE2L6, UBL5, UBTD1, UBXN1, UBXN11, UBXN2B, UBXN6, UNC80, UNC93B1, UQCR11, UQCRC1, UQCRQ, USP18, UTS2B, VARS1, VILL, VPS51, VWA7, WARS1, WDR13, WDR38, WDR54, WFDC6, WIPF1, WNT7A, XAF1, XRCC2, XRN1, YIF1B, ZBP1, ZC3H11D, ZCCHC2, ZDHHC1, ZEB1, ZEB2, ZFYVE26, ZMYND10, ZNF37A, ZNF429, ZNF471, ZNF519, ZNF562, ZNF703, ZNFX1, ZSCAN30

Column: main.nxml--Node
Genes (789): A2M, AAMP, ABCC9, ACE2, ACO2, ACSL4, ACTR1B, ADAP2, AFG2A, AGPAT2, AGR2, AHNAK2, AIF1, AIM2, AK1, ALDH3A1, ALDH3B1, ALOX5AP, ANAPC11, ANKRD44, APBB1, APBB1IP, APOA2, APOBEC3F, APOL1, APOL2, APOL4, APOL6, AQP5, AQP9, ARF5, ARHGAP25, ARHGAP39, ARHGEF17, ARHGEF3, ARL10, ARL3, ARL6IP4, ARPC1A, ASAP1, ASB3, ASL, ATAD3A, ATF7, ATG4B, ATP2C2, ATP6V0B, ATP6V1B2, B9D1, BAD, BAIAP3, BATF2, BCAM, BCAT1, BCL2L14, BCL2L15, BEGAIN, BEST1, BICD2, BIRC3, BLOC1S1, BLTP3A, BORCS7, BRCA2, BRIP1, BSG, BTN3A1, BTN3A3, C12orf57, C1QB, C1QC, C3AR1, C4BPB, CAPS, CARD16, CARD6, CASP1, CASP10, CASP5, CBL, CBR1, CBX7, CCDC13, CCDC17, CCDC33, CCDC74A, CCDC74B, CCL2, CCL4, CCL5, CCL8, CCND2, CCR1, CCR5, CD151, CD163, CD180, CD209, CD226, CD274, CD59, CD68, CD69, CD80, CD81, CD82, CD84, CD86, CD9, CD96, CDC34, CDH6, CDH8, CDKL5, CEACAM1, CELSR1, CES1, CFAP53, CFAP65, CHCHD2, CIB1, CIRBP, CITED2, CKB, CLDN3, CLDN4, CLDN7, CLEC12A, CLEC2B, CLEC2D, CLEC5A, CLEC7A, CLIC2, CLIC4, CLSTN1, CLU, CMTM4, CMYA5, COA3, COMMD6, COMT, COPE, COPS9, COQ4, COQ8B, COX4I1, COX5A, COX5B, COXFA4, CPA4, CRACR2B, CREB5, CRELD2, CRIP1, CRIP2, CROCC, CSGALNACT2, CSRNP1, CSTB, CTNNB1, CTSD, CTSH, CX3CR1, CXCL10, CXCL11, CXCL13, CXCL9, CXCR2, CYB561, CYB5R1, CYBB, CYC1, CYP46A1, CYSLTR1, CYSLTR2, CYTIP, DAB2, DAG1, DDHD1, DDOST, DDR1, DDX60, DDX60L, DENND6B, DGCR6L, DGKA, DHCR24, DHX30, DNAAF6, DNAI2, DNAJB2, DNALI1, DNPH1, DOCK10, DOCK11, DOCK2, DOCK8, DOK3, DPCD, DPY30, DPYD, DRC12, DTX3L, DUS1L, DUSP1, DUX4, DVL1, DYNC2I2, DYNLRB2, DYNLT2B, DYNLT4, ECI1, ECSIT, EDF1, EEF1D, EEF1G, EEF2, EFNA1, EIF2AK2, EIF3CL, EIF4H, ELF1, ELF3, ELMO1, ELMO3, ELOB, ENKD1, ENTPD1, EPB41L2, EPB41L3, EPCAM, EPHA2, EPHX1, EPPK1, EPS8L2, EPSTI1, ERBB2, ERP29, ETV5, EVI2A, F13A1, FAM111B, FAM120C, FAM174A, FAM241A, FAU, FBXW5, FBXW9, FCAR, FCER1G, FCGBP, FCGR2A, FCGR3A, FCGR3B, FCHSD2, FDXR, FGF13, FGL2, FIS1, FKBP5, FKBP8, FLI1, FLT1, FMNL3, FNIP2, FOS, FOSB, FRMD3, FYB1, GAB3, GABRE, GADD45B, GADD45GIP1, GALR1, GBP1, GBP2, GBP5, GCHFR, GDF15, GIMAP2, GIMAP4, GIMAP7, GIPC1, GJB3, GLB1L2, GNA11, GNB2, GNB4, GPX1, GPX4, GREB1, GRHPR, GRIA4, GSTA2, GSTP1, GTF3C5, GTPBP6, GUK1, GZMB, HAGH, HAVCR2, HELB, HERC5, HERC6, HLA-DMA, HLX, HMGA2, HOXB13, HSD17B2, HSPA1A, HSPA1B, HSPA2, HSPBP1, HTN1, HTN3, ID1, IDO1, IER3, IFI16, IFIT1, IFIT2, IFIT3, IFIT5, IFITM1, IFITM3, IFT140, IFT27, IFT43, IGF1, IGFBP2, IGFBP5, IGFBP7, IKZF1, IKZF3, IL10RA, IL18RAP, IL2RA, IL2RG, IL7R, IMPA2, INHBA, IRF4, IRF8, ISG15, ITGA1, ITGA3, ITGB4, ITGB5, ITK, ITPA, JAK2, JTB, JUN, JUNB, JUND, KCNJ6, KEAP1, KLF15, KLF4, KLRD1, KNDC1, KPNA5, KRT10, KRT15, KRT17, KRT19, KRT5, KRT8, KYNU, L2HGDH, LAIR1, LAMB2, LAMC2, LAMP3, LAMTOR4, LAP3, LARP6, LCP2, LEO1, LGALS3, LGALS9, LGMN, LILRB1, LILRB2, LILRB4, LMNA, LMNB1, LPAR6, LRCH4, LRG1, LRP5, LRRC23, LRRC45, LRRC46, LRRK1, LRWD1, LST1, MAGED2, MAN2B1, MAP9, MAPK15, MAPK8IP1, MAS1, MAZ, MC2R, MCF2L2, MCM8, ME2, MEFV, MICA, MID1IP1, MIF, MKI67, MKNK2, MLF1, MLKL, MMS22L, MNDA, MORC4, MPEG1, MPP1, MRPL14, MS4A2, MS4A7, MSR1, MTAP, MTO1, MUC13, MX1, MX2, MYL6, N4BP1, NAA38, NAIP, NAV3, NCKAP1L, NCOR2, NDUFA13, NDUFA2, NDUFAB1, NDUFAF3, NDUFB10, NDUFB2, NDUFB7, NDUFS6, NDUFV1, NEDD4, NEGR1, NEXN, NHP2, NHSL2, NME2, NMI, NOP53, NOPCHAP1, NPEPL1, NPL, NR2F6, NRSN1, NSMAF, NT5C3A, NTN1, NUB1, OAS1, OAS2, OAS3, OASL, OAZ1, ODAD3, OLR1, OPRM1, OSR1, P2RX7, P2RY6, P4HB, P4HTM, PAG1, PARP12, PARP14, PARP9, PATL1, PBX1, PCSK1N, PCSK5, PCYT2, PDCD1LG2, PDE3B, PDE4B, PDLIM4, PECAM1, PGLS, PHACTR4, PHB2, PIERCE1, PIGQ, PIK3AP1, PIK3CG, PIN1, PKIG, PKNOX2, PLA2G7, PLEK, PLEKHG2, PLIN2, PLSCR1, PLTP, PLXNB1, PLXNB2, PLXNC1, PML, PNPT1, POLR2I, POLR2J, POLR2L, POR, POU2F1, POU2F3, PPEF2, PPM1K, PPOX, PPP1R16A, PPP4C, PRDX2, PRDX5, PRKCB, PRLR, PROS1, PROX1, PRRG3, PRRT3, PSMA7, PSMG3, PSTPIP2, PTK7, PTOV1, PTPN22, PTPRC, PTPRE, PTPRF, PTPRN2, PTPRO, PTPRU, PTRHD1, PTTG1IP, PYCR2, RAB8B, RAD51D, RAP2C, RASGRP3, RASSF2, RASSF4, RBMS2, REL, RGL2, RGS1, RGS18, RHBDD2, RHOB, RHPN1, RIGI, RIPK4, RNASE6, RNF213, ROPN1L, RPAP2, RPH3A, RPL10A, RPL13, RPL13A, RPL15, RPL18, RPL18A, RPL19, RPL21, RPL26, RPL27, RPL27A, RPL29, RPL3, RPL31, RPL32, RPL34, RPL35, RPL36, RPL36A, RPL37, RPL3L, RPL4, RPL6, RPL7, RPL7A, RPL8, RPLP0, RPLP1, RPLP2, RPS10, RPS10-NUDT3, RPS12, RPS13, RPS14, RPS15, RPS15A, RPS16, RPS17, RPS18, RPS19, RPS2, RPS21, RPS27, RPS28, RPS29, RPS3, RPS3A, RPS5, RPS7, RPS8, RPS9, RRAD, RSAD2, RSPH1, RSPH9, RUVBL2, S100A13, S100A2, S100A6, SACK1A, SAMD3, SAMD9, SAMSN1, SAXO4, SCGB1A1, SCGB3A2, SDC1, SEC61B, SELENBP1, SELENOH, SELENOS, SELL, SERPINB9, SERPINF1, SERPING1, SERTAD1, SGSM3, SH2B3, SHANK1, SIGLEC10, SIM1, SIVA1, SKAP2, SLA, SLAMF7, SLC20A2, SLC25A25, SLC25A6, SLC27A2, SLC2A1, SLC2A3, SLC30A3, SLC36A1, SLF2, SLFN5, SLPI, SMCHD1, SMDT1, SNRPB, SNRPD2, SNX10, SNX20, SOCS3, SP100, SP110, SP140, SPAG7, SPATA20, SPEF1, SPINT2, SPN, SPPL2B, SRGAP1, SRGN, SSBP4, SSNA1, SSR4, ST14, ST6GALNAC2, ST6GALNAC6, STAT1, STAT2, STAT4, STEAP3, STOML2, STUB1, STX17, SULT1B1, SURF1, SYT2, SYTL1, TACSTD2, TADA3, TAGLN2, TALDO1, TASL, TBCA, TCAF2, TCF21, TEF, TF, TFEC, TFF3, TGFBI, TIAM2, TIMM13, TKT, TLR1, TLR2, TLR3, TLR4, TLR7, TMA7, TMED9, TMEM190, TMEM205, TMEM219, TMEM9, TNFAIP6, TNFSF10, TNFSF13B, TNFSF14, TNIP3, TOMM7, TRAF4, TRAF7, TRANK1, TRAPPC2L, TRIM21, TRIM22, TRIM28, TRIM3, TRIM34, TRIM38, TRIM5, TRIM69, TRIM8, TRPT1, TSPAN15, TSPAN7, TST, TTC29, TUBB2A, TUBB4B, TUBGCP2, TUFM, TXNDC17, TXNDC5, TXNL4A, UBAC1, UBE2L6, UBL5, UBTD1, UBXN1, UBXN11, UBXN2B, UBXN6, UNC80, UNC93B1, UQCR11, UQCRC1, UQCRQ, USP18, VPS51, WDR13, WDR54, WIPF1, WNT7A, XAF1, XRCC2, XRN1, YIF1B, ZBP1, ZC3H11D, ZEB1, ZEB2, ZFYVE26, ZMYND10, ZNF471, ZNF562, ZNF703, ZNFX1, ZSCAN30

Column: main.nxml--Target_genes
Genes (398): A2M, ABCC9, ACE2, ACSL4, ADAM32, ADAP2, ADGRE1, ADGRE2, AFG2A, AIM2, ALOX5AP, ANKRD22, ANKRD44, APOBEC3A, APOBEC3F, APOL1, APOL2, APOL4, APOL6, ARHGEF3, ARL10, ASAH2B, ASAP1, ASB3, ATF7, ATP10B, ATP6V1B2, BATF2, BCAT1, BCL2L14, BCL2L15, BIRC3, BLTP3A, BRCA2, BRIP1, BTN3A1, BTN3A3, C1QB, C4BPB, CARD6, CASP1, CASP10, CASP5, CBL, CCDC169, CCL2, CCL4, CCL5, CCL8, CCND2, CCR1, CCR5, CD180, CD209, CD226, CD274, CD300E, CD68, CD69, CD80, CD84, CD86, CD96, CDH6, CDH8, CDKL5, CLEC12A, CLEC2B, CLEC2D, CLEC4E, CLEC5A, CLEC7A, CLIC2, CLIC4, CMKLR1, CMPK2, CMYA5, CPA4, CREB5, CSGALNACT2, CX3CR1, CXCL10, CXCL11, CXCL13, CXCL9, CXCR2, CYBB, CYP46A1, CYSLTR1, CYSLTR2, CYTIP, DAB2, DDHD1, DDX60, DGKA, DOCK10, DOCK11, DOK3, DPYD, DTX3L, EIF2AK2, ELF1, ELMO1, ENTPD1, EPB41L2, EPB41L3, EPSTI1, ETV5, EVI2A, EVI2B, FAM111B, FAM120C, FAM180B, FAM241A, FCAR, FCER1G, FCGR2A, FCGR3B, FCHSD2, FGL2, FKBP5, FLI1, FLT1, FMNL3, FNIP2, FOXL2NB, FPR2, FPR3, FRMD3, FSIP2, FYB1, GAB3, GABRE, GADL1, GALR1, GBP1, GBP2, GBP4, GIMAP2, GIMAP4, GIMAP6, GIMAP7, GIMAP8, GNB4, GPR82, GPRIN3, GREB1, GRIA4, HAVCR2, HERC5, HERC6, HHLA1, HLA-DMA, HLX, HMGA2, HOXB13, HSD17B2, HTN3, IDO1, IFI16, IFI44, IFI44L, IFI6, IFIT1, IFIT2, IFIT3, IFIT5, IFITM1, IFITM3, IGF1, IGSF6, IKZF1, IKZF3, IL10RA, IL18RAP, IL2RA, IL7R, INHBA, IRF4, IRF8, ISG15, ITGA1, ITK, JAK2, KCNJ6, KLRD1, KMO, KPNA5, KYNU, L2HGDH, LAIR1, LAMP3, LGALS9, LGMN, LHFPL2, LILRA5, LILRB1, LILRB2, LILRB4, LMNB1, LRCH4, MC2R, MCF2L2, MCM8, ME2, MGAT4A, MGAT4C, MICA, MICB, MKI67, MMP13, MMS22L, MNDA, MORC4, MPEG1, MPP1, MS4A2, MS4A4A, MSR1, MTAP, MTO1, MUC13, MUC19, MUC3A, MX1, MX2, N4BP1, NAIP, NAV3, NCKAP1L, NEDD4, NEGR1, NHSL2, NMI, NSMAF, NSUN3, NT5C3A, NUB1, NXNL2, OAS1, OAS2, OAS3, OASL, OLR1, OPRM1, OSR1, P2RX7, P2RY6, PAG1, PARP12, PARP14, PARP15, PARP9, PATL1, PBX1, PCSK1N, PCSK5, PDE3B, PDE4B, PHACTR4, PIK3AP1, PIK3CG, PKNOX2, PLA2G7, PLCXD3, PLEK, PLEKHG2, PLIN2, PLSCR1, PLXNC1, PML, PNPT1, POFUT3, POU2F1, POU2F3, PPM1K, PRKCB, PRLR, PROSER1, PROX1, PRRG3, PSTPIP2, PTPN22, PTPRC, PTPRE, PTPRO, RAB8B, RAD51D, RAP2C, RASGRP3, RASSF2, RASSF4, RBMS2, REL, RGS1, RGS18, RIGI, RNASE6, RNF213, RPAP2, RPH3A, RPL3L, RSAD2, RTP4, SACK1A, SAMD12, SAMD3, SAMD9, SAMD9L, SAMSN1, SBK1, SEMA6D, SERPINB9, SERPING1, SFMBT2, SH2B3, SHANK1, SHISA9, SIGLEC1, SIGLEC10, SIGLEC14, SIM1, SKAP2, SLC25A28, SLC2A3, SLC30A3, SLC36A1, SLC7A7, SLC8A1, SLCO2B1, SLF2, SLFN12L, SLFN5, SMCHD1, SNX10, SNX20, SP100, SP110, SPN, SRGAP1, SRGN, SRRM4, STARD8, STAT1, STAT2, STAT4, STX17, SUCNR1, SULT1B1, SYNPO2L, SYT2, TAC4, TAGAP, TASL, TBC1D8B, TCAF2, TCF21, TF, TFEC, TGFBI, TIAM2, TLR1, TLR2, TLR3, TLR4, TLR7, TMCC3, TMEM45A, TNFAIP6, TNFSF10, TNFSF13B, TNFSF14, TNIP3, TRANK1, TRAPPC3L, TRIM21, TRIM22, TRIM38, TRIM5, TRIM69, UBXN2B, UNC80, USP18, WIPF1, WNT7A, XAF1, XRCC2, XRN1, ZCCHC2, ZEB1, ZEB2, ZFYVE26, ZNF37A, ZNF429, ZNF471, ZNF519, ZNF562, ZNFX1

Column: main.nxml--Target_genes_1
Genes (397): AAMP, ACTR1B, ADIRF, AGPAT2, AGR2, AHNAK2, AK1, ALDH3A1, ALDH3B1, ANAPC11, ANKRD65, APBB1, AQP5, ARF5, ARHGAP39, ARHGEF17, ARL3, ARL6IP4, ARPC1A, ATAD3A, ATG4B, ATP6V0B, BAD, BAIAP3, BCAM, BICD2, BORCS7, BSG, C12orf57, C6orf118, CALML4, CAPS, CBR1, CBX7, CCDC33, CCDC39, CCDC74A, CCDC74B, CD151, CD59, CD81, CD82, CD9, CDC34, CELSR1, CES1, CFAP184, CFAP53, CFAP65, CFAP73, CHCHD2, CIB1, CIMIP1, CIMIP2B, CIRBP, CITED2, CKB, CLDN4, CLDN7, CLSTN1, CLU, CMTM4, COL21A1, COMMD6, COMT, COPE, COQ4, COQ8B, COX4I1, COX5A, COX5B, COX6A1, COX7B, COXFA4, CRELD2, CRIP2, CSTB, CTNNB1, CTSD, CTSH, CXXC5, CYB561, CYB5R1, CYC1, DAG1, DDOST, DDR1, DENND6B, DGCR6L, DHCR24, DHX30, DNAAF6, DNAAF8, DNAJB2, DNALI1, DNPH1, DPY30, DRC12, DUS1L, DUSP1, DVL1, DYNC2I2, DYNLRB2, DYNLT2B, ECI1, ECSIT, EDF1, EEF1D, EEF1G, EEF2, EFNA1, EIF3CL, EIF4H, ELF3, ELOB, ENKD1, ENPP5, EPHA2, EPHX1, EPPK1, EPS8L2, ERBB2, ERP29, FAM229B, FAM3B, FAU, FDXR, FIS1, FKBP8, FOS, FOSB, GADD45GIP1, GAS2L2, GCHFR, GDF15, GIPC1, GJB3, GNA11, GNB2, GPR162, GPX1, GPX4, GRHPR, GSTP1, GTF3C5, GUK1, HAGH, HSPA1A, HSPA1B, HSPA2, HSPBP1, ID1, IER3, IFT140, IGFBP2, IGFBP5, IGFBP7, IMPA2, ITGA3, ITGB4, ITGB5, ITPA, JTB, JUN, JUNB, JUND, KEAP1, KLF15, KLF4, KNDC1, KRT10, KRT15, KRT19, KRT5, KRT8, LAMB2, LAMC2, LAMTOR4, LARP6, LGALS3, LMNA, LRG1, LRP5, LRRC10B, LRRC45, LRWD1, MAGED2, MAN2B1, MAP9, MAPK8IP1, MAZ, MB, METRN, MID1IP1, MIF, MKNK2, MLF1, MRPL14, MYL6, NDUFA13, NDUFA2, NDUFAB1, NDUFAF3, NDUFB10, NDUFB2, NDUFS6, NDUFV1, NHP2, NME2, NOP53, NPEPL1, NR2F6, NTN1, OAZ1, ODAD3, P4HB, PCYT2, PDLIM4, PGLS, PHB2, PIGQ, PIN1, PKIG, PLTP, PLXNB1, PLXNB2, POLR2I, POLR2J, POLR2L, POR, PPEF2, PPOX, PPP1R16A, PPP4C, PRDX2, PRDX5, PROS1, PRRT3, PSMA7, PSMG3, PTK7, PTOV1, PTPRF, PTPRN2, PTPRU, PTTG1IP, PYCR2, REXO2, RGL2, RHBDD2, RHOB, RHPN1, RIPK4, ROMO1, ROPN1L, RPL10A, RPL13, RPL13A, RPL15, RPL17-C18orf32, RPL18, RPL18A, RPL19, RPL21, RPL26, RPL27, RPL27A, RPL29, RPL3, RPL31, RPL32, RPL34, RPL35, RPL36, RPL36A, RPL37, RPL39, RPL4, RPL6, RPL7, RPL7A, RPL8, RPL9, RPLP0, RPLP1, RPLP2, RPS10, RPS12, RPS13, RPS14, RPS15, RPS15A, RPS16, RPS17, RPS18, RPS19, RPS2, RPS21, RPS27, RPS28, RPS29, RPS3, RPS3A, RPS5, RPS7, RPS8, RPS9, RRAD, RSPH9, RUVBL2, S100A2, S100A6, SDC1, SEC14L3, SEC61B, SELENBP1, SELENOH, SELENOS, SERPINF1, SERTAD1, SGSM3, SIVA1, SLC20A2, SLC25A25, SLC25A29, SLC25A6, SLC27A2, SLC2A1, SLC2A4RG, SLC44A4, SLPI, SMDT1, SNRPB, SNRPD2, SOCS3, SPAG7, SPATA20, SPEF1, SPINT2, SPMIP6, SSBP4, SSNA1, SSR4, ST14, STEAP3, STOML2, STOML3, STUB1, SYTL1, TACSTD2, TADA3, TAGLN2, TALDO1, TBCA, TEF, TIMM13, TKT, TMED9, TMEM190, TMEM205, TMEM9, TOMM7, TPPP3, TRAF4, TRAF7, TRAPPC2L, TRIM28, TRIM3, TRIM8, TSPAN15, TSPAN7, TST, TSTD1, TTC29, TUBB2A, TUBB4B, TUBGCP2, TUFM, TXNDC17, TXNDC5, TXNL4A, UBL5, UBXN1, UBXN11, UBXN6, UNC93B1, UQCR11, UQCRC1, UQCRQ, VILL, VPS51, VWA7, WDR13, WDR54, WFDC6, YIF1B, ZNF703

Column: main.nxml--TF
Genes (186): AHR, AP1S2, AR, ARNT, ASH2L, ASXL1, ATF3, BACH1, BCL11B, BCL3, BMI1, CCND1, CDKN2AIP, CDX2, CEBPA, CEBPB, CEBPD, CHD1, CHD7, CIITA, CLOCK, CNOT3, CREB1, CREM, CRX, CTCF, CTNNB1, CUX1, DACH1, DCP1A, DLX4, DMRT1, DNAJC2, DROSHA, E2F1, E2F4, EED, EGR1, ELF5, ELK1, EOMES, EP300, ERG, ESR1, ESR2, ESRRB, ETS1, ETS2, EWSR1, EZH2, FOXA2, FOXM1, FOXO1, FOXO3, FOXP1, FOXP2, FOXP3, GATA1, GATA2, GATA3, GATA4, GBX2, GFI1B, GLI1, HCFC1, HIF1A, HNF4A, HOXB4, HOXC9, HOXD13, HSF1, HTT, IRF1, JARID2, JUN, KDM5A, KDM5B, KDM6A, KLF1, KLF2, KLF4, KLF5, LMO2, LYL1, MECOM, MEF2A, MEIS1, MITF, MTF2, MYB, MYBL1, MYBL2, MYC, MYCN, NACC1, NANOG, NFE2L2, NFIB, NOTCH1, NR0B1, NR1H3, NR1I2, NR3C1, NUCKS1, OLIG2, PADI4, PAX3, PAX6, PDX1, PHC1, PHF8, POU3F2, POU5F1, PPARD, PPARG, PRDM14, PRDM5, RAD21, RARG, RBPJ, RCOR1, RCOR2, RCOR3, RELA, REST, RNF2, RUNX1, RUNX2, SALL1, SALL4, SCLY, SETDB1, SIN3A, SIN3B, SMAD1, SMAD2, SMAD3, SMAD4, SMARCA4, SOX11, SOX17, SOX2, SOX9, SPI1, SREBF1, SREBF2, SRF, SRY, STAT3, STAT5A, STAT6, SUZ12, TAF7L, TAL1, TBP, TBX3, TBX5, TCF3, TCF4, TCF7, TCF7L2, TEAD4, TET1, TFAP2A, TFAP2C, TFCP2L1, TFEB, THAP11, THRA, TP53, TP63, TRIM28, TTF2, VDR, WT1, XRN2, YAP1, YY1, ZFP42, ZFX, ZIC3, ZNF217, ZNF274, ZNF281, ZNF322, ZNF652

Column: main.nxml--Target_gene
Genes (183): ABCA9, ADAM32, ADGRE2, AFG2A, ALOX5AP, APBB1IP, APOBEC3F, APOL6, ARL10, ATF7, ATP10B, ATP6V1B2, B4GALNT2, BATF2, BCAT1, BEGAIN, BRIP1, BTN3A1, BTN3A3, CCDC13, CCL2, CCL4, CCL5, CCN5, CCND2, CCR5, CD274, CD53, CD68, CD96, CDH8, CEACAM1, CLEC2D, CLEC5A, CMKLR1, CMPK2, CMYA5, CSGALNACT2, CX3CR1, CXCL11, CXCL9, CYSLTR1, DAB2, DDHD1, DDX60L, DGKA, DOCK2, DOCK8, DTX3L, DUX4, ELMO1, EPSTI1, FCER1G, FKBP5, FLI1, FMNL3, FYB1, GADL1, GALR1, GAPT, GBP5, GIMAP6, GIMAP8, GPRIN3, GREB1, GRIA4, GZMB, H4C8, HLA-DMA, HOXB13, IFIT5, IFITM1, IKZF1, IKZF3, IL2RG, IL7R, INHBA, IRF4, IRF8, KCNJ6, KYNU, LAP3, LEO1, LGALS9, LGMN, LHFPL2, LILRB1, LRCH4, LRRK1, MCM8, ME2, MGAT4C, MILR1, MKI67, MLKL, MPP1, MS4A2, MSR1, MTAP, MTO1, MUC13, NCKAP1L, NHSL2, NPL, NSUN3, NT5C3A, NUB1, NXNL2, OAS3, OASL, OSR1, PAG1, PARP12, PARP14, PBX1, PCSK5, PHACTR4, PIK3AP1, PLEK, PLIN2, PLXNC1, POFUT3, POU2F1, PPM1K, PRLR, PROSER1, PTPN22, PTPRE, PTPRO, RAB8B, RAP2C, RASGRP3, RASSF2, RBMS2, REL, RESF1, RPAP2, RPL3L, RTP4, SAMD9L, SBK1, SDS, SELL, SFMBT2, SH2B3, SHISA9, SIGLEC10, SKAP2, SLAMF7, SLC2A3, SLC30A3, SLC36A1, SLC7A7, SLCO2B1, SLF2, SMCHD1, SNX10, SP110, SRGAP1, STAT1, STAT4, STX17, SUCNR1, TAC4, TAGAP, TF, TGFBI, TIAM2, TLR1, TLR4, TMCC3, TMEM45A, TNFSF14, TPH2, TRIM38, TRIM5, UBE2L6, UTS2B, WNT7A, XRN1, ZEB1, ZFYVE26, ZNF519

Column: main.nxml--TF_1
Genes (190): AHR, AP1S2, AR, ARNT, ASH2L, ASXL1, ATF3, BACH1, BCL11B, BCL3, BMI1, CCND1, CDKN2AIP, CDX2, CEBPA, CEBPB, CEBPD, CHD1, CHD7, CIITA, CLOCK, CNOT3, CREB1, CREM, CRX, CTCF, CUX1, DACH1, DCP1A, DLX4, DMRT1, DNAJC2, DROSHA, E2F1, E2F4, EED, EGR1, ELF1, ELF5, ELK1, EOMES, EP300, ERG, ESR1, ESR2, ESRRB, ETS1, ETS2, EWSR1, EZH2, FLI1, FOXA2, FOXM1, FOXO1, FOXO3, FOXP1, FOXP2, FOXP3, GATA1, GATA2, GATA3, GATA4, GFI1B, HCFC1, HIF1A, HNF4A, HOXA2, HOXB4, HOXC9, HOXD13, HSF1, HTT, IKZF1, IRF1, IRF8, JARID2, KDM5A, KDM5B, KDM6A, KLF1, KLF2, KLF5, LMO2, LYL1, MECOM, MEF2A, MEIS1, MITF, MTF2, MYB, MYBL1, MYBL2, MYC, MYCN, NACC1, NANOG, NFE2L2, NFIB, NOTCH1, NR0B1, NR1H3, NR1I2, NR3C1, NR4A2, NUCKS1, OLIG2, PADI4, PAX3, PAX6, PBX1, PDX1, PHC1, PHF8, POU3F2, POU5F1, PPARD, PPARG, PRDM14, PRDM5, RAD21, RARG, RBPJ, RCOR1, RCOR2, RCOR3, RELA, REST, RNF2, RUNX1, RUNX2, SALL1, SALL4, SCLY, SETDB1, SIN3A, SIN3B, SMAD1, SMAD2, SMAD3, SMAD4, SMARCA4, SOX11, SOX17, SOX2, SOX9, SPI1, SREBF1, SREBF2, SRF, SRY, STAT1, STAT3, STAT4, STAT5A, STAT6, SUZ12, TAF7L, TAL1, TBP, TBX3, TBX5, TCF21, TCF3, TCF4, TCF7, TCF7L2, TEAD4, TET1, TFAP2A, TFAP2C, TFCP2L1, TFEB, THAP11, THRA, TP53, TP63, TTF2, VDR, WT1, XRN2, YAP1, YY1, ZFP42, ZFX, ZIC3, ZNF217, ZNF263, ZNF274, ZNF281, ZNF652

Column: main.nxml--Target_gene_1
Genes (184): AAMP, ACO2, AK1, ALDH3A1, ALDH3B1, ALKBH7, ANAPC11, APBB1, ARHGAP39, ARL3, ATP5F1E, ATP5IF1, ATP6V0B, B9D1, BAIAP3, BCAM, BICD2, BLOC1S1, CBR1, CBX7, CCDC33, CD82, CDC34, CES1, CFAP100, CITED2, CKB, CMTM4, COA3, COL21A1, COQ4, COX4I1, COX5A, COX6A1, CRIP1, CROCC, CSRNP1, CXXC5, CYB561, CYB5R1, CYC1, DENND6B, DGCR6, DHX30, DLEC1, ECSIT, EDF1, EIF4H, ELF3, ENKD1, ERBB2, FAM174A, FAU, FBXW9, FDXR, FIS1, FOS, FOSB, GADD45GIP1, GLB1L2, GPR162, GRHPR, GTF3C5, HAGH, HSPA1A, HSPA1B, HSPA2, ID1, IER3, IFT27, IGFBP7, ITGA3, ITGB5, ITPA, JTB, JUN, JUND, KLF4, KRT10, KRT15, KRT17, LARP6, LMNA, MAPK15, MAPK8IP1, MAZ, MB, MLF1, MRPL14, NAA38, NDUFA13, NDUFAB1, NDUFS6, NDUFV1, NIBAN2, NOP53, NR2F6, NTN1, ODAD3, PLTP, PLXNB2, POLR2J, POLR2L, POR, PPP1R16A, PPP4C, PRDX2, PRDX5, PSMA7, PTPRF, PTTG1IP, PYCR2, RHBDD2, ROMO1, ROPN1L, RPL10A, RPL18A, RPL21, RPL26, RPL29, RPL3, RPL35, RPL36A, RPLP0, RPLP1, RPS10, RPS12, RPS14, RPS16, RPS19, RPS29, RPS3, RPS5, RPS7, RPS9, RRAD, RUVBL2, S100A13, S100A6, SELENBP1, SELENOS, SERPINF1, SIVA1, SLC25A25, SLC25A6, SLC2A1, SLC2A4RG, SLPI, SNRPB, SOCS3, SPINT2, SSBP4, ST6GALNAC6, STUB1, SYTL1, TACSTD2, TFF3, TMA7, TOMM7, TPPP3, TRAF4, TRAF7, TRIM28, TSPAN15, TSPO, TST, TTC29, TUBB2A, TUBB4B, TUFM, TXNDC17, TXNL4A, UBAC1, UBTD1, UBXN6, UNC93B1, UQCR11, UQCRQ, VARS1, VPS51, VWA7, WDR13, YIF1B, ZNF703
